Paper: PMC12017080
Gene lists read by software from the paper's tables and supplementary files (Rummagene). Names were converted to human gene symbols, whatever the organism studied; row order is not kept.

Column: TBED2024-9652297.nxml-Table_1-Gene
Genes (6): GAPDH, IFI27, IFIT3, MX1, MX2, OAS1
